Paper: PMC6029161
Gene lists read by software from the paper's tables and supplementary files (Rummagene). Names were converted to human gene symbols, whatever the organism studied; row order is not kept.

Column: 40246_2018_167_MOESM3_ESM.xlsx-musc_biogrid_LGMD_MFM-EFF_Gene_Name
Caption: genes were used to query the Biological General Repository for Interaction Datasets (BioGRID, version **3**)  List of variants in genes expressed in the human muscle and in genes whose mouse homologs are expressed in muscle, which are in the interactome of known LGMD- and MFM-associated genes. (XLSX 1451 kb)
Genes (29): AMOT ANK1 ANKRD23 ASB5 ATP1B4 C1QTNF9 C1QTNF9B CASP12 EVC2 FYCO1 HECW2 HSPB2 MLIP MYBPC1 MYOZ1 MYOZ2 MYOZ3 OPRM1 PDLIM7 PRKAG3 RXRA S100A1 SIRT2 SRRM2 SVIL SYNM SYNPO2L TRIM63 XIRP1

Column: 40246_2018_167_MOESM3_ESM.xlsx-skeletal_muscle_without_known-FAM86B1
Genes (305): ABCB8 ABCD2 ACACB ACAD10 ACE2 ACSM5 ACTL7A ACTN3 ADAMTS2 ADAMTSL1 ADAMTSL4 ADGRF5 ADORA1 ADPRHL1 AFAP1L1 AGAP3 AGMO AKR7L ALDH1B1 ALOXE3 ALPK3 AMOTL1 ANGPTL7 ANK1 APOBEC2 ARHGAP20 ARHGEF15 ARHGEF17 ARNT ART5 ASB10 ASB11 ASB12 ASB15 ASB2 ATP1A2 ATP1B4 ATP2A2 ATXN7L1 BLM BLTP3A BMP5 C1QTNF4 C1QTNF9B C6orf89 CA3 CACNA2D1 CASP12 CASTOR2 CASZ1 CCDC146 CCDC6 CDKAL1 CEP85 CES5A CHI3L1 CHRM5 CHRNA3 CITED4 CLYBL CMYA5 CNEP1R1 COA7 COG6 COL11A1 COL22A1 COQ9 CPXM2 CRHR2 CROCC CTRC CUTC DCAF4L2 DDX6 DEPTOR DET1 DHRS7C DMBT1 DNMBP DTX2 DUOX1 DUSP26 EEF2K ENPP3 ENTPD2 EPDR1 ERCC6L2 EXTL1 FABP3 FAHD1 FAM13C FAM20C FAM229B FBP2 FBXL17 FER1L6 FGFR2 FIBIN FILIP1 FNDC5 FOXO3 FSD2 GANC GBF1 GMPR GPATCH4 GPD1 GPR146 GPR180 GPT2 GRTP1 GSTM5 GTPBP10 GUCY1A2 H2AC13 HAPSTR1 HECTD2 HIC1 HOXC4 HS6ST2 HSPA1A HSPA1B HSPA1L HSPB2 HTRA4 IGDCC4 INTS1 IQSEC2 IRAG1 KAZALD1 KCNC1 KCNC4 KCNG4 KCNJ12 KCNQ5 KIAA1217 KIF13A KIF1C KITLG KRABD3 KRT76 KSR1 LIN7A LIPT2 LMBR1 LMO7 LMOD2 LPL LRRC17 LRRC20 LZTS1 MAPDA MAST2 MCU MDH2 MID1 MINDY4 MIPEP MLIP MRE11 MRPL51 MSANTD3 MSS51 MTMR8 MYBPC1 MYBPH MYH1 MYH13 MYH8 MYLK4 MYOG MYOM2 MYOM3 MYORG MYOZ1 NAPEPLD NEDD1 NHERF2 NOL3 NOS1 NOTCH4 NRAP NTMT2 NTN1 NUDT13 OBSCN OR3A1 PABIR1 PADI2 PAX5 PDE4DIP PDE7B PDLIM7 PDPR PFKFB3 PGA3 PGM1 PGM5 PHKG1 PINX1 PLA2G4E POFUT3 POLR3GL POU6F2 PPARGC1B PRDM11 PREX2 PRKG1 PRMT7 PROB1 PRRG3 PRSS21 PTPN21 PTX4 PYGO1 QSER1 RAB40A RAB40AL RAPGEF1 RAPGEF6 RASA4 RBFOX1 REEP3 RHOJ RIMS1 RNF122 RNF217 RNLS RRAGD RXRA SBK1 SERPINA3 SERPINF1 SHISA4 SIX4 SLC15A5 SLC22A25 SLC25A25 SLC25A35 SLC2A12 SLC2A4 SLC36A2 SLC66A1 SLC6A14 SLC7A13 SLC7A2 SLC7A8 SLC8A3 SLCO5A1 SMIM22 SNAI3 SNTB1 SPANXC SPATA31F1 SPNS2 SPRYD7 SPTB SRL SRRM2 STAB2 STARD8 STON2 SVIL SYNM SYNPO2L SYPL2 SYT7 TACC2 TANGO6 TARS3 TATDN1 TCP11L2 TFAP2B TG TGFB2 TGFBR1 THEM4 THNSL1 TINAG TIRAP TMC7 TMCC3 TMEM117 TMEM236 TMEM63B TMOD1 TMOD4 TMPRSS4 TMTC1 UACA UBE2D4 VEZT VGLL2 WASHC4 WIPF3 WNT11 YBX3 ZBED6 ZC3H13 ZFYVE9 ZNF106 ZNF354B ZNRF1 ZRANB1 ZYG11B

Column: 40246_2018_167_MOESM3_ESM.xlsx-skeletal_muscle-Unnamed_7
Genes (736): AAMDC ABCA9 ABCB8 ABCC5 ABCD2 ABHD14A ABHD14A-ACY1 ABLIM2 ACACB ACAD10 ACAD11 ACE ACE2 ACSL1 ACSM5 ACTL7A ACTN2 ACTN3 ACVR2A ACY1 ADAMTS12 ADAMTS2 ADAMTSL1 ADAMTSL4 ADAMTSL5 ADCY2 ADGRF5 ADORA1 ADPRHL1 ADRA1D ADRB3 AFAP1L1 AGAP3 AGL AGMO AKR1B15 AKR7L AKT1S1 ALDH1B1 ALDOA ALOXE3 ALPK2 ALPK3 AMACR AMIGO1 AMOT AMOTL1 AMPD1 ANGPTL7 ANK1 ANKEF1 ANKRD1 ANKRD23 ANKRD24 ANKRD33B ANKRD40 AP4S1 APOBEC2 APOD ARHGAP20 ARHGEF15 ARHGEF17 ARMCX4 ARNT ART5 ASB10 ASB11 ASB12 ASB14 ASB15 ASB18 ASB2 ASB5 ATL2 ATP13A5 ATP1A2 ATP1B4 ATP2A1 ATP2A2 ATP5MGL ATXN7L1 AZI2 B3GALNT2 B3GALT5 B4GALNT2 BAG3 BAZ1B BCL6 BFSP1 BLM BLTP3A BMP5 BMPR1B BTLA C11orf96 C19orf47 C1QTNF4 C1QTNF9 C1QTNF9B C3orf38 C6orf89 C9orf50 CA3 CACNA1S CACNA2D1 CACNB1 CACNB4 CACNG1 CAND2 CAPN3 CASP12 CASQ1 CASTOR2 CASZ1 CAV3 CCDC124 CCDC127 CCDC142 CCDC146 CCDC43 CCDC6 CCL23 CD300LG CD79A CDH4 CDKAL1 CEBPB CEBPD CEP85 CES5A CGREF1 CHCHD10 CHI3L1 CHRAC1 CHRM5 CHRNA3 CHRNA4 CHRNB1 CHRNE CIDEA CITED4 CKM CLCN1 CLDN9 CLEC2A CLIP4 CLYBL CMYA5 CNEP1R1 CNKSR1 COA6 COA7 COA8 COG6 COL11A1 COL11A2 COL22A1 COL4A4 COL6A3 COL8A1 COMMD1 COMP COQ2 COQ9 COX10 COX5B COX6A2 COX7A1 CPT1B CPXM2 CRHR2 CRLF2 CROCC CRYBB3 CSN2 CSRP3 CTNNA3 CTRC CUTC CYB5D2 CYP2D7 CYP2F1 CYYR1 DAND5 DARS2 DCAF4L1 DCAF4L2 DDX6 DEPTOR DES DET1 DHDH DHRS7C DMBT1 DMWD DNAAF10 DNAJA4 DNAJC21 DNAJC28 DNMBP DNMT3A DOP1B DRC8 DTX2 DUOX1 DUSP18 DUSP26 DUSP28 DYM E2F6 EBF2 EEF2K EEPD1 EGFLAM ENO3 ENPP3 ENTPD2 EPDR1 EPN1 ERCC6L2 EVC2 EXOC3L2 EXOC3L4 EXTL1 FABP3 FAHD1 FAHD2B FAM13C FAM20C FAM228B FAM229B FAM47E FAM47E-STBD1 FAM53A FAM86B1 FANCC FARP2 FBLN7 FBP2 FBXL17 FBXO17 FBXO31 FBXO40 FBXO6 FEM1A FER1L6 FEZ2 FGD5 FGFR2 FHIP1A FIBIN FILIP1 FITM1 FKRP FLNC FN3K FNDC5 FOXO3 FSD2 FYCO1 FYTTD1 GADL1 GALNT15 GANC GAPDH GBF1 GDAP1 GFER GFM1 GFM2 GIMAP8 GJC1 GMPR GOLGA3 GOLIM4 GPATCH4 GPD1 GPD1L GPD2 GPR146 GPR180 GPR68 GPT2 GRIK5 GRTP1 GSDMC GSTM5 GTPBP10 GUCY1A2 GYS1 H2AC13 HABP4 HAPSTR1 HBD HECTD2 HECW2 HIC1 HJV HK2 HLA-DQB2 HOMER3 HOXC4 HRC HS6ST2 HSPA12B HSPA1A HSPA1B HSPA1L HSPB1 HSPB2 HTRA4 IDH2 IGDCC4 IGFBP5 IGLL1 IKZF2 IL12A IL32 IL4I1 IMMP2L INMT INTS1 IQSEC2 IRAG1 ITGA1 ITGA7 JMY JSRP1 KANSL1L KAZALD1 KBTBD12 KBTBD13 KCNA7 KCNC1 KCNC4 KCNG4 KCNJ1 KCNJ11 KCNJ12 KCNJ18 KCNN1 KCNQ5 KIAA1217 KIAA1671 KIF13A KIF16B KIF1B KIF1C KITLG KLHL29 KLHL30 KLHL40 KLHL41 KLHL8 KLK2 KRABD3 KREMEN1 KRT76 KSR1 KY LARP1B LDB3 LDHD LIFR LIN7A LIPT2 LMBR1 LMO7 LMOD2 LMOD3 LPL LRRC17 LRRC20 LZTS1 MACROD2 MAGIX MAPDA MAPK12 MAPT MAST2 MCEE MCU MDH2 MED29 MEF2D MEGF8 MFAP3L MID1 MIEF2 MINDY4 MIPEP MISP3 MLIP MMACHC MMRN1 MN1 MRE11 MRPL51 MRPL54 MRPL55 MSANTD3 MSS51 MT1F MT1HL1 MTLN MTMR8 MTRES1 MUSK MYADML2 MYBPC1 MYBPC2 MYBPH MYF6 MYH1 MYH13 MYH14 MYH2 MYH6 MYH7 MYH8 MYL1 MYLK4 MYNN MYOG MYOM1 MYOM2 MYOM3 MYORG MYOT MYOZ1 MYOZ2 MYOZ3 MYPN NAPB NAPEPLD NDUFAF5 NDUFAF6 NDUFV3 NEB NEDD1 NEU2 NEURL2 NEXN NFIC NHERF2 NME6 NMNAT3 NNMT NOL3 NOS1 NOTCH4 NR4A3 NRAP NTF4 NTMT2 NTN1 NUDT13 NUDT19 NUDT6 NUDT7 OBSCN OGDH OPRM1 OPTN OR3A1 ORAI1 OXNAD1 P2RY2 PABIR1 PADI2 PATZ1 PAX5 PCNT PCYT1A PDE4D PDE4DIP PDE7B PDLIM3 PDLIM5 PDLIM7 PDPR PERM1 PFKFB3 PFKFB4 PGA3 PGAM2 PGM1 PGM5 PHKA1 PHKG1 PICK1 PINX1 PLA2G4E PLA2G5 PLAC9 PLEKHH3 PLIN4 PLIN5 PNCK PNPLA3 PNPLA8 POFUT3 POLR3GL POLRMT POMGNT2 POPDC3 POU6F2 PPARA PPARGC1B PPM1L PPP2R3A PRADC1 PRB1 PRDM11 PREX2 PRKAG3 PRKG1 PRMT7 PROB1 PROCA1 PRRG3 PRSS21 PSD4 PTP4A3 PTPN21 PTX4 PVR PYGM PYGO1 QSER1 RAB40A RAB40AL RAD23A RAPGEF1 RAPGEF6 RAPSN RASA4 RBFOX1 RBM20 RBM38 REEP3 RETNLB RHBDD3 RHOJ RHPN2 RIMS1 RMDN2 RNF122 RNF150 RNF157 RNF217 RNLS ROBO4 RPRD1B RRAGD RTN2 RUNX1 RXRA RYR1 S100A1 SBK1 SCN1B SCN4A SCN7A SCRN3 SEMA3G SERPINA3 SERPINF1 SETD7 SGCD SGCG SHE SHISA4 SHQ1 SIM2 SIRT2 SIX4 SLAMF7 SLC10A6 SLC15A5 SLC16A7 SLC22A25 SLC22A9 SLC25A25 SLC25A29 SLC25A35 SLC25A4 SLC25A42 SLC26A6 SLC27A1 SLC28A2 SLC2A12 SLC2A4 SLC30A2 SLC36A2 SLC66A1 SLC6A14 SLC7A13 SLC7A2 SLC7A8 SLC8A3 SLC9A2 SLC9A3 SLCO5A1 SLPI SMCO1 SMIM19 SMIM22 SNAI3 SNED1 SNTA1 SNTB1 SNX21 SOD2 SOX6 SPANXC SPATA31F1 SPNS2 SPRYD7 SPTB SPTSSB SRL SRPK3 SRRM2 SSH2 STAB2 STARD8 STBD1 STON2 SV2A SVIL SYDE1 SYNE2 SYNM SYNPO2L SYPL2 SYT7 TACC2 TANGO6 TARS3 TATDN1 TCAP TCP11L2 TDRP TEAD1 TEF TENM3 TEX261 TFAP2B TG TGFB2 TGFB3 TGFBR1 TGM3 THBD THEM4 THNSL1 TINAG TIRAP TMC7 TMCC3 TMEM117 TMEM143 TMEM150A TMEM177 TMEM182 TMEM236 TMEM37 TMEM38A TMEM52 TMEM63B TMEM70 TMEM88 TMOD1 TMOD4 TMPRSS4 TMTC1 TP53INP2 TPM1 TPSB2 TREM2 TRIM2 TRIM35 TRIM63 TRIM7 TRIP10 TRO TRPT1 TSHZ2 TTN TUBA8 TUBD1 TXLNB UACA UBE2D4 UBE2F UBR3 UGT2B10 UGT2B11 UGT2B7 UNC45B UQCC4 USHBP1 USP13 VEZT VGLL2 VPS37A WASHC4 WDR33 WDSUB1 WIPF3 WNK2 WNT11 XDH XIRP1 XRCC4 YBX3 ZBED6 ZBTB12 ZBTB46 ZBTB47 ZC3H13 ZFP3 ZFYVE9 ZNF106 ZNF354B ZNF385B ZNF419 ZNF440 ZNF442 ZNF528 ZNF560 ZNF7 ZNRF1 ZRANB1 ZYG11B

Column: 40246_2018_167_MOESM3_ESM.xlsx-biogrid_genes-List_of_genes_in_the_interactome_of_known_LGMD-_and_MFM-associated_genes
Genes (667): A2M ABCE1 ABI2 ACD ACTN1 ADA ADAM2 ADAM32 ADRB2 AGR2 AGR3 AK7 AKTIP ALB ALDOA ALKBH1 ALOX12 AMOT ANK1 ANKRA2 ANKRD1 ANKRD2 ANKRD23 ANXA7 APOC2 APP ARRB1 ART3 ASB5 ASF1B ASGR2 ASIC4 ASPNAT ATG3 ATOH1 ATP1B4 ATP2B2 ATP5IF1 ATP5PB ATP6V0A2 ATP6V1B2 ATXN1 AURKB AVP AXIN1 B2M B3GNT2 B4GALT3 B4GAT1 BACC1 BAG1 BAG2 BAG4 BANF1 BARD1 BAX BCAM BCL2 BCL2L1 BIRC2 BIRC3 BMI1 BMPR2 BRCA1 BRF2 BRMS1 C1QTNF2 C1QTNF9 C6orf141 CA10 CA5A CA9 CALCOCO2 CALU CAMKK2 CAPN1 CARD8 CASP12 CASP2 CASP3 CASP6 CASP7 CASP8 CASP9 CC2D2A CCDC8 CCL22 CD1B CD200R1 CD244 CD274 CD70 CDC5L CDC73 CDH1 CDH16 CDH2 CDH5 CDK2 CEACAM21 CEP164 CEP250 CEP57 CETN3 CFTR CHID1 CHMP3 CHRND CIAO2A CIAO2B CLEC2D CLIC4 CLK1 CLK2 CLK3 CNBP COL4A2 COL9A1 COLEC11 COLGALT2 COMTD1 COPS5 CORO7 CPSF6 CRADD CRK CRYAA CRYBB2 CRYGC CRYGD CRYL1 CS CSDE1 CSGALNACT2 CSNK1D CTCF CTNNB1 CUL2 CUL3 CUL4B CUL7 CXCL8 DCN DCTN1 DDB1 DEFA1 DEFB121 DHX29 DHX40 DKKL1 DMD DNAJB1 DNAJB11 DNAJC7 DPEP2 DRP2 DSP DTNBP1 DUSP4 DVL1 DVL2 DYNC1H1 DYNLRB1 DYNLT1 DYRK2 EED EEF1A1 EEF1A2 EEF1D EEF1G EGF EGFR ELAC2 ELAVL1 EMD ENO1 ENTREP1 ENTREP3 EP300 EPN3 ERI2 ESRRB EVA1C EVC2 EWSR1 EXOC1 EYA2 EYA4 F9 FAS FBXL22 FBXO6 FBXW11 FCF1 FCGR2A FCGRT FDFT1 FHL2 FKBP1A FKBP5 FKBP9 FLNA FLNB FN1 FOXD4 FOXF1 FOXI2 FRYL FTSJ1 FUS FYCO1 FYN FZD10 GALNT7 GAN GDF5 GFAP GINM1 GLI1 GLOD4 GLRA2 GMCL1 GMPPA GNG3 GOLGA2 GOLPH3 GPBP1 GPM6A GPRASP2 GRB2 GZMA GZMB H2AX H3C6 HAUS7 HBA1 HDAC1 HDAC11 HDAC4 HDAC6 HECW2 HERC2 HIPK3 HLA-C HLA-DPA1 HLA-DRA HNRNPA1 HNRNPD HNRNPK HNRNPM HOMER1 HOMER2 HOMER3 HPDL HPF1 HSF1 HSP90AA1 HSPA1A HSPA4 HSPA6 HSPA8 HSPA9 HSPB1 HSPB2 HSPB6 HSPB7 HSPB8 HSPD1 HTR2C HTR3A HTR3C IFI16 IGSF8 IL13RA2 ILF3 ILK ING1 INPPL1 INSL5 IQCB1 IRAK1 IRAK2 ISG15 ITGA4 ITGB1 ITSN1 JAK3 KCMF1 KCNA5 KCND2 KCNH2 KCNMA1 KCTD13 KLHL34 KRAS KRT18 LBH LDHA LDHB LGALS8 LGALS9 LGALS9C LHFPL4 LIMK2 LITAF LMNB1 LRRC4 LUC7L LYPD1 LYPD3 LYPD4 LYZL1 LYZL2 MAD2L1 MAG MAGED1 MAP2K4 MAP3K1 MAPK1 MAPK7 MAPKAPK2 MAS1 MAST3 MATR3 MCL1 MCM2 MCM5 MCOLN3 MDFI MDM2 METTL21A MFN1 MICA MIP MLF1 MLF2 MLH1 MLIP MME MMP2 MMP9 MORF4L1 MORF4L2 MOV10 MPPE1 MRGBP MRPL9 MRPS26 MTHFD1 MTMR12 MTUS2 MYBPC1 MYC MYCN MYH6 MYOZ1 MYOZ2 MYOZ3 MYPN NAAA NARF NBR1 NCAPD2 NCF1 NDUFV1 NEB NEDD4L NEDD8 NEFM NGB NIT2 NOTCH1 NPM1 NRIP1 NT5C NTRK1 NUAK2 NUP50 NXF1 OAZ3 OBP2A OBSL1 OPRM1 OS9 OTUD1 OTUD4 OXCT1 P2RX4 P2RX5 P2RY12 P4HA2 PACC1 PAX4 PCBP1 PCDHAC2 PCDHB11 PCDHB16 PCDHGA5 PCDHGB4 PCGF2 PDE3A PDE9A PDIA3 PDLIM7 PDPK1 PEX19 PFKM PHB1 PHLDA3 PHLDB2 PI4KA PIAS3 PIDD1 PIK3CA PIP5K1A PLA2G10 PLAUR PLEKHA5 PLEKHO1 PLOD1 PNPLA5 PNPO POMK PON2 POT1 PPME1 PPP1CA PPP1CB PPP1CC PPP2R1A PRG2 PRG3 PRKAB2 PRKAG3 PRKCA PRKN PRNP PRX PSMB1 PSMC4 PSMD10 PSMD4 PTAR1 PTCH1 PTGER3 PTGIR PTK2 PTPN11 PTPN14 PTPRA PTPRE PTPRK PTPRN PUF60 RAB5IF RAB8B RABAC1 RACGAP1 RAD18 RANBP6 RAPGEF2 RAPGEF5 RAPSN RARA RASSF5 RBM12 RBM24 RBPJ RCHY1 RELA RETREG3 RFTN2 RFXANK RHOT2 RIF1 RIPOR2 RNF2 RP2 RPTOR RSRP1 RTBDN RXRA RXYLT1 S100A1 S100A16 S100A4 SCARA3 SCGB1A1 SCGB1D4 SCN2B SCN5A SDCBP SEC16A SENP1 SEPTIN6 SEPTIN9 SFN SGCZ SGO1 SH3KBP1 SHBG SHMT2 SIGLECL1 SIRT2 SIRT6 SIRT7 SIVA1 SLC25A5 SLC25A6 SLC27A3 SLC39A4 SLC39A9 SLC7A1 SLC8A1 SLC9A6 SMAD2 SMAD3 SMAD4 SMOX SMURF1 SMURF2 SNCA SNW1 SNX24 SOD1 SOX2 SP1 SPATA22 SPEN SPINT2 SPTAN1 SQSTM1 SRC SREBF1 SRPK1 SRPK2 SRPRB SRRM1 SRRM2 SRSF2 ST6GAL1 STAC STIL STING1 STIP1 STUB1 STX5 SUN2 SUSD4 SVIL SYNC SYNCRIP SYNE1 SYNE4 SYNM SYNPO2 TAFA3 TAFA4 TARDBP TBC1D14 TCTN1 TCTN2 TCTN3 TECPR1 TERF1 TERF2 TERF2IP TFG TINF2 TKT TLE3 TLN1 TMED6 TMEM109 TMEM17 TMEM171 TMEM216 TMEM237 TMEM25 TMEM67 TMEM92 TMPO TMPRSS11B TNF TNFAIP1 TNFRSF1A TNFSF8 TNPO1 TOP1 TOR1A TOR1AIP2 TP53 TP63 TP73 TRAPPC1 TRAPPC12 TRAPPC2 TRAPPC2L TRAPPC3L TRAPPC4 TRAPPC5 TRAPPC8 TRDN TRIM33 TRIM5 TRIM54 TRIM55 TRIM63 TSC22D2 TSPAN17 TUBA1A TUBA1C TULP2 UBC UBE2E1 UBE2E2 UBE2E3 UBE2I UBE2N UBE2U UBE2V1 UBE2V2 UBQLN4 UCHL5 UNC13D UNK UPK1A UQCRFS1 USP15 USP19 USP25 USP47 USP53 USP7 UTRN VASN VAV2 VCAM1 VCL VCP VEGFA VEGFB VHL VIM VIPR2 VNN2 VPS45 VSIG1 VSIG2 VWCE WDR82 WIPI2 WNK1 WNT10B WNT4 WNT7A XCL1 XIAP XIRP1 XIRP2 XPO1 YWHAB YWHAQ YWHAZ ZACN ZNF746 ZW10

Column: 40246_2018_167_MOESM5_ESM.docx-0-Gene
Caption: context of muscular disorders, as well as muscle structure and functioning (see Additional file **5**)  Selected genes with reported skeletal muscle expression which could contribute to LGMD. (DOCX 16 kb)
Genes (5): CACNA1S MAP4 MAST2 MYH7 OBSCN

Column: 40246_2018_167_MOESM1_ESM.xlsx-Arkusz1-Unnamed_7
Caption: 3–78. The basic clinical data are shown in a supplementary file (see Additional file **1**)  Clinical characteristics and WES results (including evidence of pathogenicity according to ACMG criteria) of 85 patients studied. (XLSX 24 kb)
Genes (19): ANO5 CACNA1S CAPN3 CCDC78 CHRND COL6A2 COL6A3 DMD DNAJB6 DYSF FKRP FLNC LMNA MYH7 SGCA SGCB SMCHD1 TCAP TRAPPC11

Column: 40246_2018_167_MOESM4_ESM.xls-lgmd-related-Unnamed_17
Caption: genes, in other myopathy-related genes, and in genes expressed in muscles (see Additional file **4**)  List of copy number variants (CNVs) identified in the vicinity of LGMD-related genes. (XLS 2184 kb)
Genes (14): ANO5 CAPN3 CAV3 COL6A3 CRPPA DYSF FLNC GMPPB POMGNT1 POPDC1 RYR1 SGCB TRIM32 TTN

Column: 40246_2018_167_MOESM4_ESM.xls-myopathy-related-Unnamed_17
Genes (19): ACTA1 BIN1 CFL2 CHKB CLCN1 CNTN1 DMD DYNC1H1 EMD LAMA2 MEGF10 MYH2 NEB OBSCN PHKA1 SCN4A SMCHD1 SYNE1 VCP

Column: 40246_2018_167_MOESM4_ESM.xls-lgmd-interactome-Unnamed_17
Genes (268): A2M ABI2 ADAM2 ADAM32 ADRB2 AGR2 AGR3 ALB ANK1 ANKRD1 ANKRD23 ARRB1 ART3 ASB5 ATG3 ATOH1 ATP2B2 ATP6V0A2 ATP6V1B2 BAG1 BAG2 BAG4 BARD1 BIRC2 BIRC3 BMI1 BMPR2 C1QTNF9 CAMKK2 CARD8 CASP2 CASP6 CASP8 CC2D2A CCL22 CD200R1 CD274 CDC73 CDH1 CDH16 CDH2 CDH5 CDK2 CEACAM21 CEP57 CFTR CHMP3 CLEC2D CLIC4 CLK1 COL9A1 COLEC11 COPS5 CORO7 CPSF6 CRYAA CRYL1 CS CSDE1 CSNK1D CUL4B CXCL8 DCN DCTN1 DEFA1 DHX40 DKKL1 DMD DRP2 DSP DVL2 DYNC1H1 DYNLRB1 DYNLT1 DYRK2 EED EEF1A1 EEF1A2 EEF1G EGF EGFR EMD ENTREP3 EP300 ERI2 EVC2 EWSR1 EXOC1 EYA4 FAS FCF1 FCGR2A FDFT1 FKBP5 FKBP9 FLNB FN1 FUS FYN GALNT7 GAN GDF5 GINM1 GMCL1 GOLPH3 GPBP1 GPM6A GPRASP2 HBA1 HDAC4 HECW2 HERC2 HIPK3 HLA-C HLA-DPA1 HNRNPD HNRNPK HOMER1 HSP90AA1 HSPA1A HSPA4 HSPA6 HSPA8 IL13RA2 ILK IQCB1 ITGA4 ITGB1 KCND2 KCNMA1 KCTD13 LDHA LDHB LGALS9 LGALS9C LUC7L LYPD1 LYZL1 MAGED1 MAP2K4 MAP3K1 MAST3 MATR3 MICA MLF2 MLIP MMP9 MORF4L1 MRPL9 MTHFD1 MYBPC1 MYPN NAAA NCF1 NDUFV1 NEB NEFM NRIP1 NUP50 NXF1 OBP2A OPRM1 OTUD4 P2RY12 PCBP1 PCDHAC2 PCDHB11 PCDHB16 PCDHGA5 PCGF2 PDE3A PDPK1 PFKM PHLDB2 PI4KA PIAS3 PIK3CA PLA2G10 PLEKHA5 POMK POT1 PPP1CB PRKN PTAR1 PTCH1 PTK2 PTPRK PTPRN RAB8B RACGAP1 RAD18 RANBP6 RAPGEF2 RAPGEF5 RARA RBM12 RBPJ RCHY1 RFTN2 RFXANK RSRP1 SDCBP SEC16A SENP1 SGCZ SHBG SLC25A6 SMAD2 SMAD4 SOD1 SP1 SPATA22 SREBF1 SRPK1 SRPK2 SRRM1 SRRM2 SRSF2 SUN2 SUSD4 SVIL SYNCRIP SYNE1 SYNPO2 TAFA4 TBC1D14 TCTN3 TFG TINF2 TKT TLE3 TMEM109 TMEM171 TMEM237 TMEM25 TMEM67 TMPO TOP1 TP63 TRAPPC1 TRAPPC12 TRAPPC2 TRAPPC3L TRDN TRIM33 TRIM5 TRIM55 TSC22D2 UBE2E2 UBE2E3 UBE2I UBE2N UCHL5 UQCRFS1 USP15 USP19 USP25 USP47 USP53 UTRN VCP VEGFB WDR82 WNK1 XCL1 XIRP2 YWHAQ ZW10

Column: 40246_2018_167_MOESM4_ESM.xls-skeletal_muscle-Unnamed_17
Genes (1000): AADAC ABCA9 ABCB6 ABCC9 ABCD2 ABHD14A-ACY1 ABI3BP ABLIM2 ABLIM3 ACACB ACAD11 ACADL ACADS ACSL1 ACSL6 ACSM5 ACTC1 ACTG2 ACTR3B ACVR2A ACYP1 ADAMDEC1 ADAMTS12 ADAMTS2 ADAMTS5 ADAMTS9 ADAMTSL1 ADGRF5 ADH1A ADIPOR1 ADRB2 AGAP3 AGMO AGPAT3 AGR2 AGTPBP1 AHNAK AK3 AKAP6 AKAP9 AKR1B10 ALAS1 ALB ALDH1A1 ALDH1A2 ALDH1L1 ALDH6A1 ALKBH5 ALPK2 ALPK3 AMACR AMBP AMZ2 ANGPTL1 ANGPTL2 ANK1 ANK2 ANK3 ANKEF1 ANKRD1 ANKRD24 ANKRD40 ANKRD53 ANTXR1 ANXA11 ANXA6 AOX1 AP1S2 APBB2 APOA2 APOBEC2 APOD AR ARFGAP2 ARFGEF1 ARHGAP20 ARHGEF10L ARHGEF12 ARHGEF6 ARIH1 ARIH2 ARMCX4 ARPP21 ART3 ASB15 ASB4 ASB5 ASNSD1 ASPH ATL2 ATP13A5 ATP1A2 ATP5F1A ATP6V0E2 ATP8A1 AURKA AXL AZI2 B3GALT2 BACE1 BAG2 BAZ1B BBS7 BCAS3 BCKDHA BCKDHB BCL2L13 BCL6 BDH1 BEX1 BHLHE41 BHMT BICC1 BLTP3A BMP1 BMP4 BMP5 BNIP2 BOD1 BOLA1 BOLA3 BPGM BPNT2 BTNL9 BZW2 C1QTNF9 C2 C2CD2 C4A C4B CACNA1S CACNA2D1 CACNB4 CACNG6 CALM1 CALM3 CALML4 CAMK2A CAMTA1 CAPN3 CAPN6 CAPZA2 CASP1 CASTOR2 CAV1 CAV3 CBR4 CCDC110 CCDC127 CCDC146 CCDC47 CCDC50 CCDC6 CCDC69 CCDC91 CCL8 CCN1 CCSER2 CD36 CD55 CD79B CD99 CDC50A CDC73 CDH1 CDH13 CDIP1 CDO1 CEBPA CELA3B CENPB CEP68 CEP83 CES5A CFL2 CHD7 CHMP1B CHPT1 CHRDL1 CHRNA1 CHRNA4 CHRNE CISD3 CLCA4 CLCN1 CLEC16A CLEC2B CLEC2D CLIC5 CLIP1 CLPB CLPS CLPX CMYA5 CNTNAP2 COG6 COG8 COL11A1 COL11A2 COL12A1 COL14A1 COL15A1 COL1A2 COL22A1 COL3A1 COL5A1 COL5A3 COL6A3 COMMD1 COMMD3 COPS5 COQ3 COQ6 COQ7 COX10 COXFA4 CP CPB1 CPEB4 CPED1 CPPED1 CRELD1 CRHR2 CRLF2 CROCC CRYBG3 CS CSDE1 CTDNEP1 CTDSP2 CTNNA3 CTRC CTRL CTSC CUL3 CXCL13 CYB5R1 CYP2E1 CYSTM1 CYYR1 DACH2 DCAF6 DCN DDIT4L DECR1 DEFA1 DENND4B DGKI DLC1 DLGAP4 DMBT1 DMD DMRT2 DNAJA4 DNAJB4 DNAJB5 DNAJC25 DNM3 DOP1B DPYD DRAM2 DSP DST DTNA DTX2 DUSP19 DUSP22 DYRK1A DYRK2 DYSF EBF1 EBF2 EBF3 ECM2 ECSCR EDNRB EEF1A2 EEF2K EFCAB6 EFEMP1 EFR3B EGF EGFLAM EGFR EGLN3 EHF EIF1AX EIF4G3 EIF5B EMC1 EMC9 EMCN EMID1 ENPEP ENPP3 ENPP4 ENTPD2 ENTPD4 EPCAM EPDR1 EPRS1 ERCC6L2 EVC EVC2 EXOC3L2 EXOC4 EXOC6 EXOC7 EYA1 EYA4 F13A1 FABP2 FAF1 FAHD2A FAM110B FAM114A2 FAM13A FAM13C FAM174A FAM220A FAM228B FAM229B FANCC FAP FARP2 FAS FBLN5 FBN1 FBXO40 FBXO9 FBXW7 FCGBP FGA FGD5 FGF7 FGFRL1 FGG FGL2 FHIP1A FIGN FITM2 FKBP5 FKBP7 FKBP9 FLT1 FMO1 FMO2 FN1 FOXN3 FRY FST FUNDC2 FUOM FXYD6 G3BP1 GABRA1 GASK1B GBE1 GBF1 GHR GIMAP6 GINM1 GNAO1 GNPAT GOLGA3 GOLGA4 GOT2 GPAM GPC3 GPD2 GPHN GPM6A GPS2 GPT2 GRSF1 GSK3B GSTA3 GSTM1 GSTM2 GSTM4 GSTM5 GUCY1A1 GUCY1A2 GYPC H3C10 H3C11 H3C7 HABP4 HADHB HAO2 HBA2 HBD HDAC4 HECTD2 HECW2 HERPUD2 HIBCH HINT3 HIPK2 HIPK3 HLF HNF4A HOMER1 HOOK3 HOXA9 HOXC4 HOXC6 HOXC8 HOXD9 HP HPX HS6ST2 HSPA1B HSPH1 HTRA4 IARS1 ICOSLG IDH3A IFT122 IGLL1 IKZF2 IL12A IL15 IL32 IL6ST IMMP2L IMMT INPP4B INPP5A IPO13 ISY1 ITGA1 ITGA4 ITGBL1 ITIH5 ITM2A IVD JAG2 JMY JPH1 KANK1 KAT6A KCNA7 KCNAB1 KCNB1 KCNJ1 KCNMA1 KCNQ5 KDELR3 KDR KERA KHDRBS3 KIDINS220 KIF16B KIF21A KLF5 KLHL13 KLHL21 KLHL23 KLHL41 KPNA4 KRT20 KRT76 KTN1 L2HGDH L3MBTL1 LAMA2 LAMA4 LAMB2 LBP LCE3B LDHA LDHB LGALSL LIFR LMBR1 LMO7 LNX1 LOX LOXL1 LOXL2 LPIN1 LRRFIP1 LRRFIP2 LRTM1 MACROD2 MALSU1 MAP2K4 MAP2K6 MAP2K7 MAP4K5 MAPKAPK3 MAPT MAST4 MAT2A MATN2 MAVS MBNL1 MBNL2 MCF2L MECOM MED25 MEDAG MEF2A MEF2C MEOX2 METAP1D METTL1 METTL23 MFAP3L MGP MICU3 MIPEP MKKS MKLN1 MLIP MLLT3 MLXIP MMACHC MMRN1 MMUT MNDA MOB2 MORC4 MPDZ MPRIP MRC1 MRE11 MRPL1 MRPL16 MRPL18 MRPL23 MRPL35 MRPL44 MRPS18A MRPS21 MT1M MTMR8 MTRR MTUS1 MUS81 MUSK MUSTN1 MYBPC1 MYBPC2 MYBPH MYH1 MYH11 MYH2 MYH4 MYH8 MYNN MYOD1 MYOM1 MYOM2 MYPN NAA50 NAALAD2 NABP1 NACC2 NADK2 NAMPT NDRG2 NDUFA10 NDUFA6 NDUFA9 NDUFAF6 NDUFB11 NDUFB4 NDUFB6 NDUFB9 NDUFS1 NDUFS6 NDUFV1 NEB NEDD1 NEK7 NES NEXN NFIA NFIB NFIL3 NID2 NME6 NMNAT3 NOS3 NOTCH4 NOX4 NPEPL1 NPHP1 NPNT NPY1R NR2F2 NR3C1 NR3C2 NR4A2 NR4A3 NRAP NRARP NREP NRIP1 NTN1 NUDT19 NUDT4 NUTF2 OBSCN OCIAD2 OGDH OGN OPA1 OPA3 OPRM1 OR3A1 ORM1 OSGEPL1 OSGIN1 OVGP1 OXSM P4HA1 PABIR1 PACS2 PADI2 PAH PAIP1 PAIP2B PAK1 PALMD PAMR1 PARK7 PARP6 PAX6 PCBP4 PCCA PCGF3 PCM1 PCMT1 PCNT PCSK6 PCYT1A PDE2A PDE4D PDE4DIP PDGFD PDGFRL PDK2 PDK4 PDLIM5 PDPR PDZD2 PDZRN3 PEG3 PEX10 PF4 PFDN1 PFKFB3 PFKFB4 PFKM PFN2 PGA3 PGA4 PGA5 PGM5 PHF10 PHF7 PHKA1 PHKB PIK3CA PKIA PLA2G12A PLA2G2D PLA2G4E PLA2G7 PLCB4 PLCD4 PLIN4 PLP1 PMPCB PODXL2 POFUT3 POPDC1 POSTN POU6F2 PPARGC1A PPARGC1B PPIF PPIP5K1 PPM1A PPM1L PPP1R12B PPP1R1A PPP1R2 PPP2R3A PPP3CA PPP3R1 PRB1 PRCC PREX2 PRKAA2 PRKG1 PRL PRMT3 PROCA1 PRPF19 PRRX1 PSD4 PSMD11 PSMD6 PSTPIP2 PTCD3 PTER PTPN4 PTPRB PTTG1 PWWP3B PXMP2 PZP QSER1 R3HDM2 RAB12 RAB28 RAB2A RAPGEF6 RARB RASA4 RASA4B RB1CC1 RBFOX1 RBFOX2 RBM20 RBP4 RBPMS RCAN1 RCOR3 RDH14 REEP5 RELN RETREG1 RETSAT RFESD RGCC RGS4 RGS5 RHOBTB1 RHPN2 RIC8B RIIAD1 RIMS1 RMDN1 RMDN2 RMND1 RNF115 RNF123 RNF150 RNF217 RNLS ROCK2 RORA RPE RPL3L RRP12 RTN2 RTN4 RWDD1 RYR1 SAA1 SACS SAP30L SAR1B SATB1 SAV1 SBK1 SCN4A SCN7A SCRN3 SCUBE2 SEC24A SEC61A2 SEMA3C SEMA4D SEMA6D SEPTIN11 SERAC1 SERPINA3 SERPINE2 SERPINF1 SGCB SGCD SGK1 SH3RF2 SHE SHMT1 SHOX2 SHQ1 SIRT5 SIX1 SIX2 SKAP2 SLAIN2 SLC12A2 SLC15A5 SLC16A7 SLC19A2 SLC20A2 SLC25A12 SLC25A42 SLC2A12 SLC2A4 SLC38A4 SLC40A1 SLC44A1 SLC45A4 SLC47A1 SLC4A4 SLC6A14 SLC7A13 SLC7A2 SLC9A3 SLCO2B1 SLCO3A1 SLCO5A1 SLFN5 SMIM13 SMIM20 SMIM7 SMIM8 SNAI3 SNAP25 SNED1 SNTB1 SNURF SOBP SOCS6 SOD2 SORD SOS2 SOX6 SPARCL1 SPAST SPATS2L SPOCK3 SPOP SPRR2B SPRY1 SPRYD7 SPX SRR SRRM2 SSH2 ST3GAL3 STAB2 STAU2 STBD1 STEAP4 STON2 STXBP4 STYX SUCLG2 SUGT1 SULF1 SULT1A1 SULT1B1 SUOX SVEP1 SVIL SYNE1 SYNE2 SYNGR1 SYNPO2 SYNPO2L TACC2 TAF12 TAMALIN TBC1D4 TBC1D7 TBX1 TBX15 TCEA3 TCEAL3 TCEAL6 TCEAL7 TCOF1 TDRD3 TDRP TENM3 TESK1 TFAP2B TFDP2 TFPI TFRC TG TGFBI THBS3 THBS4 THEM4 THNSL1 THRA TIMM23 TINAG TLCD4 TLN2 TMCC1 TMEM117 TMEM126A TMEM143 TMEM177 TMEM182 TMEM236 TMEM25 TMEM38B TMEM45A TMEM64 TMEM65 TMEM8B TMIGD1 TMPRSS4 TMTC1 TNFRSF19 TNKS2 TNS1 TNXB TOM1 TOP1MT TPCN1 TPD52L1 TPI1 TPM2 TPSAB1 TPSB2 TRAK2 TRARG1 TRDN TRIM16 TRIM24 TRIOBP TRIP10 TRO TSC1 TSC22D2 TSPAN8 TTC1 TTC19 TTLL7 TTN TUBA4A TXNIP UACA UBAC1 UBE2D3 UBE3A UBE3B UBL7 UBR3 UBXN2A UFSP1 UGP2 UMOD UQCR10 UQCRFS1 UQCRQ USP13 USP15 USP2 USP25 USP47 VAPB VEGFB VGLL3 VIL1 VLDLR VMA21 VPS36 VPS37A VPS72 VWA8 WASHC4 WDR33 WIF1 WIPF3 WNK1 WNT5A WWTR1 XPR1 XRCC4 YARS2 YBX3 YIPF7 ZBED6 ZBTB18 ZBTB44 ZC3H13 ZCRB1 ZFAND3 ZFAND5 ZFHX4 ZFP91 ZFYVE9 ZG16 ZNF106 ZNF419 ZNF443

Column: 40246_2018_167_MOESM2_ESM.xlsx-individual-Unnamed_7; 40246_2018_167_MOESM2_ESM.xlsx-together-EFF_Gene_Name
Caption: Whole exome sequencing identified on average 1**2**  Lists of rare (< 1%) variants in genes related with “muscle phenotype” for individual patients. (XLSX 3003 kb)
Genes (601): A2ML1 AARS1 AARS2 ABCA1 ABCC6 ABCC8 ABHD5 ACACA ACAD8 ACAD9 ACADS ACADVL ACTN2 ACY1 ADCY5 ADK ADSL AFG3L2 AGPAT2 AGRN AHCY AIP ALAS2 ALDOA ALG1 ALG2 ALMS1 ALS2 AMPD1 AMPD2 AMPD3 ANG ANK2 ANKRD1 ANKRD11 ANKS6 ANO5 ANOS1 AP5Z1 APTX AR ARMC5 ARSB ASAH1 ATL1 ATM ATP1A3 ATP2A1 ATP7A ATP7B ATP8A2 ATPAF2 ATXN2 B3GALNT2 B4GALT7 BAG3 BAZ1B BBIP1 BBS10 BBS12 BBS2 BBS5 BBS9 BCS1L BICD2 BMP1 BRCA2 BRIP1 BSCL2 BTNL2 BUB1 BUB1B BUB3 CACNA1A CACNA1S CALR3 CAPN3 CASK CASQ1 CAV3 CCDC50 CCDC78 CCN2 CCN6 CD28 CDKN1C CEP126 CEP290 CEP57 CHAT CHCHD10 CHD7 CHKB CHRNB1 CHRND CHRNE CHRNG CISD2 CLCN1 CLCNKB CLIP2 CNBP CNTN1 COA5 COA6 COA8 COCH COG7 COG8 COL11A2 COL12A1 COL1A1 COL1A2 COL2A1 COL4A1 COL6A1 COL6A2 COL6A3 COL7A1 COL9A3 COLQ COQ2 COQ4 COQ8A COX10 COX15 COX6B1 CPT1A CPT1C CPT2 CRPPA CRYM CSRP3 CTNNA3 CYP11B1 CYP11B2 CYP2R1 CYP7B1 D2HGDH DAG1 DARS2 DCAF8 DCTN1 DDHD2 DES DHTKD1 DIABLO DIAPH1 DIAPH3 DMD DMGDH DMPK DNA2 DNAJB6 DNM2 DOK7 DOLK DPAGT1 DPM1 DPP6 DSC2 DSE DSG2 DSP DTNA DUSP6 DYNC1H1 DYSF ECHS1 EGR2 ELAC2 ELN ENO3 ENPP1 ENTPD1 EPG5 EPHA4 ERBB3 ERBB4 ERCC4 ERCC6 ERCC8 ETFA ETFB ETFDH EXT1 EXT2 FAH FAM111B FANCA FANCB FANCC FANCD2 FANCE FANCF FANCG FANCI FANCL FANCM FARS2 FASTKD2 FBN1 FBXL4 FEZF1 FGD4 FGF17 FGF8 FGFR1 FHL2 FKRP FLNA FLNC FLVCR1 FMR1 FOS FOXC2 FPGT-TNNI3K FTO FXN GAA GATA4 GBA2 GBE1 GCLC GDAP1 GFER GFPT1 GJA1 GJB2 GJB6 GK GLB1 GLE1 GNAS GNE GNPTAB GOSR2 GPC3 GPD1L GPI GRHL2 GSN GYG1 HACD1 HADH HADHA HADHB HCN4 HEXB HFE HJV HLA-B HMBS HNRNPDL HPS1 HS6ST1 HSPB1 HSPB3 HSPG2 IDH2 IDUA IFIH1 IFT172 IFT27 IGHMBP2 IL12B IL17RD INF2 INSR ITGA7 JPH2 KAT6B KBTBD13 KCNAB2 KCNE3 KCNH1 KCNH2 KCNJ1 KCNJ11 KCNJ18 KCNJ5 KCNQ1 KIF1A KIF1B KIF5A KISS1R KLF1 KLHL40 KLHL41 LAMA2 LAMA3 LAMA4 LAMB3 LAMC2 LAMP2 LARGE1 LDB3 LDHA LEMD3 LIMK1 LIPE LITAF LMNA LMNB2 LMOD3 LPIN1 LRP4 LRSAM1 LTBP4 LZTR1 MAD2L2 MAMLD1 MAP2K2 MATR3 MCCC2 MECP2 MED25 MEGF10 MFF MFN2 MIB1 MICU1 MKKS MKS1 MLYCD MMP1 MMUT MRPL3 MRPS22 MTFMT MTHFR MTM1 MTMR14 MTMR2 MUSK MVK MYBPC3 MYF6 MYH11 MYH14 MYH2 MYH3 MYH6 MYH7 MYH7B MYH9 MYO18B MYO1A MYO1C MYO6 MYO7A MYOM1 MYOT MYOZ2 MYPN NAGA NAIP NALCN NBN NDE1 NDRG1 NDUFA1 NDUFA10 NDUFA11 NDUFA2 NDUFA9 NDUFAF2 NDUFAF5 NDUFAF6 NDUFB11 NDUFB3 NDUFS1 NDUFS6 NDUFS7 NDUFS8 NDUFV1 NEB NEBL NEFH NEFL NEXN NF1 NIPA1 NKX2-5 NOTCH3 NR0B1 NSD1 NSMF NSUN2 NUBPL OGDH OPA1 OPTN OSBPL2 P2RX2 PALB2 PANK2 PCCA PCCB PDE11A PDE8B PDGFRA PDLIM3 PDX1 PEX1 PEX12 PEX13 PEX16 PEX19 PEX26 PEX3 PEX5 PEX6 PEX7 PFKM PGAM2 PHKA1 PHKB PHYH PIGT PIP5K1C PKP2 PLA2G6 PLEC PLEKHG5 PLOD3 PLP1 PLXND1 PMP22 PMPCA PNKP PNPLA2 PNPLA6 PNPLA8 PNPT1 POLG POLG2 POMGNT1 POMGNT2 POMT1 POMT2 PON2 PON3 POPDC1 PPARG PPARGC1A PPOX PRDM16 PRKAG2 PRNP PROKR2 PRPH PRX PSAP PSEN1 PSEN2 PTPN11 PTPN22 PUS1 PYGM RAB3GAP2 RAD51C RAPSN RARS2 RASA2 RAX2 RBM20 RBM28 RERE RET REV3L RMND1 RNF31 RRM2B RTN2 RXYLT1 RYR1 RYR2 SACS SBF2 SCN11A SCN4A SCN5A SCN9A SCNN1G SCO1 SDCCAG8 SDHA SDHD SEMA3A SEPTIN9 SETX SFXN4 SGCA SGCB SGCD SGCG SH3TC2 SHOC2 SKI SLC12A1 SLC12A3 SLC12A6 SLC17A8 SLC19A3 SLC22A5 SLC25A3 SLC25A4 SLC25A42 SLC34A1 SLC34A3 SLC39A13 SLC46A1 SLC52A2 SLC5A7 SLC7A7 SLC9A6 SLX4 SMARCB1 SMCHD1 SMPD1 SOD1 SOS1 SOS2 SOX10 SPARC SPART SPAST SPEG SPG11 SPG21 SPG7 SPRY4 SPTLC2 SQSTM1 STIM1 SYNE1 SYNE2 SYT2 TACR3 TARDBP TBC1D24 TBCE TBK1 TBL2 TCAP TECTA TGFB3 TGM6 TIA1 TJP2 TK2 TMEM126A TMEM126B TMEM43 TMEM70 TMPO TNC TNFRSF11B TNFRSF1B TNNT2 TNXB TPI1 TPM1 TRAPPC11 TRDN TREM2 TRIM2 TRIM32 TRIM63 TRNT1 TRPV4 TSEN54 TSHR TTC19 TTC8 TTN TTR TXNRD2 UBA1 UBQLN2 UBR1 UNC13A VAPB VLDLR VPS13A VRK1 WDPCP WDR11 WDR81 WFS1 WNK1 WRN XDH XK XRCC4 XYLT2 YARS1 YARS2 ZBTB20 ZFYVE26
